Paper: PMC4467986
Source: Rummagene, which extracts columns of genes from supplementary tables. Genes are given as human symbols even where the study used another organism, and not in the table's order.

Column: v1.xml-Table_1-Unnamed_3
Genes (7): UBASH3A COG6 SYNGR1 RAD51B TNFSF4 EOMES LBH
